Source: Rummagene, which extracts columns of genes from supplementary tables. Genes are given as human symbols even where the study used another organism, and not in the table's order.

Genes (6): BRAF HRAS NRAS PIK3CA PIK3R1 PTEN
Column: ol-08-03-1249.pdf-1-KRAS

Paper: PMC4114707
